Paper: PMC7801601
Gene lists read by software from the paper's tables and supplementary files (Rummagene). Names were converted to human gene symbols, whatever the organism studied; row order is not kept.

Column: 41467_2020_20378_MOESM6_ESM.xlsx-Figure_S5D-Group_name; 41467_2020_20378_MOESM6_ESM.xlsx-Figure_S5E-Group_name
Genes (7): RAP2B, TP53INP1, TNFRSF10D, FUCA1, BBC3, CDKN1A, GDF15

Column: 41467_2020_20378_MOESM6_ESM.xlsx-Figure_S5D-Target; 41467_2020_20378_MOESM6_ESM.xlsx-Figure_S5E-Target
Genes (5): TP53INP1, TNFRSF10D, RAP2B, FUCA1, GDF15

Column: 41467_2020_20378_MOESM4_ESM.xlsx-Supplementary_Data_1-Synergy_up_coding_genes
Caption: Supplementary Data 1-8
Genes (247): VPS33A, CFD, BBC3, PRR16, SMAD7, NLRP3, PACS2, ZNF419, COL7A1, SIPA1L2, APLP1, SASH1, PDE1B, ARSA, ACAD10, UBE2F, VPS28, FTL, JUN, FIP1L1, FRAT1, RND3, ANAPC16, RTL5, MAP3K1, MIER2, MAPK8IP3, ANPEP, ARRDC1, ZNF274, DOCK10, CHMP4B, SMARCD3, DHRS3, RHBDF1, TRAPPC9, CD81, SELENOS, RRM2B, CDKN1A, ACADS, MDM2, OSCAR, ZNF284, PTGS1, PMAIP1, USP40, MGAT1, SMAP1, CTC1, HMOX1, MERTK, KRT8, TP53INP1, LCMT1, ZNF337, NARF, SLC67A1, LYRM9, SELENOM, BRK1, TMTC2, LRRC49, SESN2, ZNF786, MACO1, CHPF2, FUCA1, DRAM1, CRYBG3, TRAF3IP3, RAP2B, SQSTM1, TESK1, MORC2, AKNA, FBXO44, PPP1R26, TRAPPC6A, NCF1, LRRC8A, POLR2L, FAM50A, TP53I3, ZNF641, MAP4K4, TANK, ATP6AP1, TIGAR, PTGFR, CD86, FBXL2, NR2C1, DCPH1, LAT, PRSS12, BBS4, FHIP2B, GADD45A, DUSP6, IER5, CHMP2A, C1orf226, SH2B3, JOSD2, TM7SF2, TFE3, CIRSR, MKNK2, MMP14, SLC35A1, EGR1, ADAMTS13, ZNF467, MKNK1, CACNB3, TMEM63A, BORCS7, LAMC1, RPLP1, ELL2, PEPD, LMO2, CCS, PABPC1L, LMAN2L, AKAP9, CCDC88B, MLXIPL, SSBP4, IFNGR1, STK32C, FSTL3, NINL, CCDC122, GAS6, GLIPR2, BTG2, ZNF277, ANKRA2, LPIN3, NLRP1, DHRS7, ZNF266, ZFAND3, MAPRE3, RALGDS, PLXNB2, EEPD1, LRRC25, EEIG1, TARS3, TNFSF9, OSBPL7, HBEGF, HADHB, ZMAT3, GCNA, CSTB, CCDC159, NOS1AP, SLC24A3, CITED4, CRTC1, THYN1, DGAT1, LAMP1, RPL28, MAFB, SKIC2, SBF1, MOSMO, TBCC, JUND, ACADVL, DDRGK1, MIB2, PLXDC2, B3GNT9, ITGB2, ZFP36L1, DUSP4, GDI1, LEPROT, DUSP11, GPR162, FHIP1B, ITPRIPL2, LAPTM5, SERTAD1, ADAMTSL5, TOM1, CDC50A, ZBTB7A, AMZ2, FBXO32, TMEM219, TSC22D2, SMPD1, GLI4, ISYNA1, DNAJC10, PPP2CB, SLC39A13, FAM219B, RHOC, SHISA4, TECPR1, ARHGEF3, CCDC180, WHAMM, MAST3, SLC35D2, HEXB, ERMARD, VAMP5, BEND6, SLC35D1, PPIL4, UCN, ATG16L2, HEBP1, MYOF, MTRES1, POLD4, TGFA, GRIPAP1, SAT1, TNFRSF10B, NAB2, FAM43A, ACCS, PHF2, GDF15, CPNE8, VPS33B, ZNF784, TCEA2, AGRN, SCRN2, ATG4A, CD70, ZSCAN32, ZBTB17, WBP1, PLIN2, TNFRSF10D

Column: 41467_2020_20378_MOESM4_ESM.xlsx-Supplementary_Data_1-Unnamed_1
Caption: Supplementary Data 1-8
Genes (247): ZFAND3, ACCS, FHIP1B, RHBDF1, CD70, APLP1, MERTK, EEPD1, GLI4, PDE1B, ATG4A, SLC67A1, ACBD6, SKIC2, DRAM1, MLXIPL, COL7A1, TMTC2, PLIN2, FAM43A, CITED4, MORC2, AMZ2, SLC35D1, BRK1, LRRC25, MAST3, TOM1, CCS, WHAMM, SLC24A3, OSCAR, PHF2, ADAMTSL5, ZSCAN32, SHISA4, CCDC88B, MMP14, DUSP6, B3GNT9, TIGAR, EEIG1, PACS2, TECPR1, FHIP2B, SQSTM1, MYOF, PPP1R26, ITPRIPL2, SESN2, ANPEP, MTRES1, FBXL2, UBE2F, MDM2, SSBP4, RAP2B, GDI1, BBS4, AKNA, VAMP5, TP53INP1, FAM219B, MKNK1, TFE3, ELL2, LMAN2L, C1orf226, SELENOS, ACADVL, LAT, ZNF419, CCDC122, RTL5, MAPK8IP3, PEPD, PMAIP1, HEBP1, RPL28, LYRM9, EGR1, LAPTM5, PTGS1, HADHB, LAMC1, MACO1, ARHGEF3, OSBPL7, RPLP1, PPP2CB, FBXO32, CDC50A, ISYNA1, CD81, CDKN1A, MKNK2, LMO2, GDF15, NARF, DCPH1, ZNF786, BTG2, DDRGK1, PRSS12, NLRP3, HMOX1, LEPROT, CFD, CIRSR, AGRN, TM7SF2, BEND6, LAMP1, DGAT1, CCDC159, WBP1, DNAJC10, PLXDC2, TGFA, ERMARD, CHPF2, TSC22D2, FRAT1, PTGFR, RND3, PPIL4, ZNF277, NCF1, ATP6AP1, ZNF784, TRAF3IP3, NINL, TRAPPC9, ZNF641, ZNF274, JOSD2, SAT1, MOSMO, GADD45A, ZNF266, LRRC49, ANKRA2, ITGB2, ZMAT3, JUND, SLC35A1, CPNE8, FIP1L1, SCRN2, SH2B3, ADAMTS13, ANAPC16, BBC3, MAFB, ZNF337, ATG16L2, TNFSF9, SMPD1, CHMP2A, NAB2, SMAP1, MGAT1, ACAD10, MAPRE3, FBXO44, CCDC180, IER5, NR2C1, ZNF467, ACADS, FTL, DUSP4, STK32C, CRYBG3, THYN1, TANK, USP40, SBF1, GAS6, IFNGR1, FSTL3, GRIPAP1, DHRS3, SMAD7, AKAP9, PRR16, CACNB3, CTC1, NLRP1, VPS33B, ZBTB17, PABPC1L, SASH1, MAP4K4, TP53I3, TBCC, SLC39A13, ZFP36L1, FAM50A, MIER2, DHRS7, LRRC8A, CRTC1, TRAPPC6A, ZBTB7A, BORCS7, TMEM63A, SERTAD1, HEXB, CHMP4B, TMEM219, VPS28, GCNA, TARS3, UCN, VPS33A, DUSP11, TNFRSF10B, ARRDC1, CD86, JUN, GLIPR2, SLC35D2, PLXNB2, NOS1AP, LCMT1, FUCA1, TNFRSF10D, LPIN3, GPR162, KRT8, SIPA1L2, POLR2L, TCEA2, ZNF284, RALGDS, DOCK10, RHOC, RRM2B, TESK1, ARSA, POLD4, HBEGF, CSTB, MIB2, SMARCD3, MAP3K1

Column: 41467_2020_20378_MOESM4_ESM.xlsx-Supplementary_Data_2-Synergy_down_coding_genes
Caption: Supplementary Data 1-8
Genes (92): IQGAP3, CDC23, FADD, SAP30, LIMA1, DCAF1, RSRC1, RBM27, POLR1B, ELOVL1, NUSAP1, HYLS1, HERC6, PSMC3IP, SRRD, CPAP, GNB4, SYNE3, CEP55, IRAG2, POU2F1, C2orf69, CCDC134, COQ7, RACGAP1, PPAT, WEE1, CIT, ESCO2, LIN54, SPTBN1, GTF2H3, CEP85, G2E3, PHF13, MSH5, COASY, SMYD5, NME6, SLX4, LAMP5, KIF2A, CCP110, DEK, CKAP2, SRSF1, TNPO1, KLK1, CKAP2L, UBR7, ZNF267, SMC1A, USP13, ASXL1, KIF4B, NUDT15, PPFIA4, PM20D2, NEK2, KIF7, EEF1A2, OTUD6B, WDR41, GPC3, MICB, RMI1, GJC1, NUCB2, GSPT1, FANCC, CBR3, FLT3, GTF3C4, APOL6, LRRC8C, RBM15, DPH6, PPIA, KBTBD6, CDC25C, ANKRD28, CENPO, SLC37A4, NEIL3, MCMBP, XPO4, DNMT3B, ZNF573, ANLN, AUNIP, CMTR1, YWHAH

Column: 41467_2020_20378_MOESM4_ESM.xlsx-Supplementary_Data_2-Unnamed_1
Caption: Supplementary Data 1-8
Genes (94): FANCC, SRRD, HERC6, GJC1, CBR3, ANKRD28, NEIL3, YWHAH, MICB, PM20D2, SLX4, ARHGAP11B, NEK2, APOL6, GSPT1, SYNE3, SMYD5, RBM27, SRSF1, PALM2AKAP2, CEP55, COASY, SLC37A4, PSMC3IP, OTUD6B, DNMT3B, GNB4, DEK, WEE1, SMC1A, KBTBD6, CKAP2, CPAP, G2E3, CDC25C, IQGAP3, POLR1B, RSRC1, CIT, ZNF573, MSH5, SAP30, KIF4B, FADD, WDR41, CKAP2L, LIN54, LRRC8C, C2orf69, GTF3C4, RBM15, KLK1, NUDT15, COQ7, PPAT, IRAG2, ELOVL1, CDC23, DCAF1, POU2F1, MCMBP, CMTR1, ASXL1, DPH6, ZNF267, PHF13, ESCO2, LAMP5, FLT3, NUSAP1, AUNIP, KIF7, LIMA1, GTF2H3, NME6, KIF2A, PPFIA4, TNPO1, UBR7, USP13, ANLN, CEP85, PPIA, SPTBN1, CENPO, RMI1, GPC3, CCP110, EEF1A2, XPO4, NUCB2, CCDC134, HYLS1, RACGAP1

Column: 41467_2020_20378_MOESM4_ESM.xlsx-Supplementary_Data_4-PCR_primers
Caption: Supplementary Data 1-8
Genes (8): GAPDH, PMAIP1, BBC3, CDKN1A, FUCA1, MAPK8, TP53INP1, GDF15
